Paper: PMC11188488
Gene lists read by software from the paper's tables and supplementary files (Rummagene). Names were converted to human gene symbols, whatever the organism studied; row order is not kept.

Column: DataSheet1.docx-1-Symbol
Genes (15): ARG1 CD163 CD44 CD68 CD80 EDN1 IL10 KDR MRC1 MT-CO2 NOS2 NOS3 TNF VCAM1 VWF

Column: DataSheet1.docx-2-Symbol
Genes (6): CCL17 IL10 IL1B IL6 TNF VEGFA

Column: DataSheet1.docx-4-Unnamed_0
Genes (6): CD44 EDN1 KDR MT-CO2 NOS3 VWF

Column: DataSheet1.docx-5-Unnamed_0
Genes (9): ARG1 CD68 KDR MRC1 MT-CO2 NOS2 NOS3 TNF VCAM1

Column: DataSheet1.docx-7-Unnamed_0; DataSheet1.docx-8-Unnamed_0
Genes (7): ARG1 CD163 CD80 IL10 MRC1 TNF VEGFA
